Source: Rummagene, which extracts columns of genes from supplementary tables. Genes are given as human symbols even where the study used another organism, and not in the table's order.

Genes (26): NF1, ESR1, CCND3, STK11, SMARCB1, SMARCA4, SLX4, NF2, BRCA2, FGFR3, AKT1, FANCD2, NOTCH1, FGFR4, PMS2, PTCH1, TP53, CDK2, PIK3CA, TSC2, MSH6, FGF19, KRAS, NTRK1, CDK4, MYC
Column: CAM4-12-10725-s002.docx-2-Gene
Caption: clones, dilutions, antigen retrieval methods, and detailed scoring methods adopted are available in Table **S1**  Table S1. Table S2. Table S3. Table S4  Click here for additional data file

Paper: PMC10225218
